Paper: PMC3277709
Source: Rummagene, which extracts columns of genes from supplementary tables. Genes are given as human symbols even where the study used another organism, and not in the table's order.

Column: 11888_2011_Article_116.nxml--Name
Caption: in numerous signalization pathways and cellular processes were found frequently methylated in CRC (Table **1**)  Epimutations associated with colorectal cancer based on experimental data from patientsaADAMTS5ADHFE1ALX4APBA1APBA2APCAPC2AXIN2B4GALNT1B4GALNT2BARX1BMP3BNIP3BOLLCACNA1GCASRCCNA1CD109CDH1CDH13CDH2CDH4CDKN2A (p14)CDKN2A (p16)CDKN2B (p15)CDX1CHFRCNRIP1CNTFRCPAMD8CXCL12DAPK1DCCDFNA5DKK1DKK2DKK3DKK4DLC1-i4DLEC1EFEMP1EGFREN1EphA1EphA5EphA7EPHB2ESR1EVLEYA2EYA4FAM127AFBN1FBN2FLNCFOXL2GAS7GATA4GATA5GPNMBGPR101GRID1GRIN2AGSPT2GUCY1A2HACE1HIC1HLTFHOXB13HRKHUS1ID4IGF2IGFBP3IGFBP7IKZF1INAINHBBIRF8ITGA4KCNK12KLF4LAMA1LRRC3BMALMGMTmiR-1-1miR-9-1miR-34amiR-34b/cmiR-124-1miR-129-2miR-137miR-148miR-342miR-345miR-373MLH1MMP2MYOD1NDRG2NDRG4NEURLNEUROG1NPYNRCAMNTNG1NTRK2OSMRPAPSS2PDLIM4PPM1EPRKD1PROM1PTGISPTGS2PTPRDRAB32RARβRASSF1ARASSF2RASSF5RECKRUNX3SCTRSFRP1SFRP4SH3TC1SLC5A8SLC6A15SLIT2SMOSNCASOCS1SOX17SPARCSPG20SSTST3GAL6STARD8SYNE1SYT6TAC1TCERG1LTFPI2TIMP3TMEFF2TP73TUBG2TUSC3TWIST1UNC5CVIMWIF-1WNT5aWRNWT1ZNF569C7orf50CARD14CCDC116CDH3CSRP1EPHX4GPR109AGPSM1GRAPH19HIST1H2BOL1CAMLAMB1LILRA4LINE1MAELMIRLET7BHGNRXN1NUP50S100A4S1PR4SFT2D3SLC39A4SLC6A18SLC6A6TIAM1let-7 familymiR-10bmiR-15bmiR-16miR-17miR-18amiR-18bmiR-19amiR-19bmiR-20amiR-21mir-24miR-25miR-26bmiR-29amiR-29bmiR-30amiR-30cmiR-31miR-32miR-33amiR-92amiR-93miR-95miR-96miR-99amiR-101miR-106amiR-106bmiR-125amiR-125bmiR-126miR-127miR-103bmiR-133amiR-133bmiR-135amiR-135bmiR-139miR-140miR-141miR-142miR-143miR-145miR-146bmiR-155miR-181bmiR-182miR-183miR-191miR-192miR-195mir-196amir-196bmiR-200amiR-200bmiR-200cmiR-203miR-212miR-215miR-217miR-223miR-224miR-301bmiR-320miR-328miR-335miR-374amiR-378miR-378*miR-422amiR-424miR-432*miR-451miR-455miR-484miR-486miR-492miR-497miR-498miR-510miR-513miR-542miR-552miR-592miR-675
Genes (161): NDRG2, H2BC17, TWIST1, TIAM1, DAPK1, CHFR, GRID1, PPM1E, MMP2, FBN2, ADAMTS5, TIMP3, SLC6A15, TUSC3, NRCAM, LAMA1, CASR, B4GALNT2, SOCS1, BMP3, CNRIP1, CDH4, GPSM1, IKZF1, SFRP4, HLTF, NDRG4, TMEFF2, TFPI2, PTGS2, IGF2, RUNX3, EN1, SPART, EGFR, SLC6A6, EFEMP1, VIM, CSRP1, EYA4, GATA5, SH3TC1, FOXL2, CCNA1, SFT2D3, BARX1, LRRC3B, GRIN2A, PAPSS2, MGMT, SCTR, TP73, PDLIM4, L1CAM, CDH3, GUCY1A2, RECK, INA, LAMB1, WT1, MAL, SFRP1, APC, CNTFR, NEUROG1, WRN, NTNG1, PTPRD, CDH1, S1PR4, FBN1, CDH13, WIF1, NPY, HRK, APC2, LILRA4, DKK1, SYNE1, APBA1, BOLL, HIC1, MAEL, IRF8, GSDME, HOXB13, CXCL12, CCDC116, SLC6A18, SPARC, CACNA1G, APBA2, GSPT2, EPHX4, ITGA4, DKK2, CD109, GATA4, ADHFE1, NRXN1, DKK3, AXIN2, EPHB2, KCNK12, INHBB, ID4, GRAP, TAC1, HUS1, IGFBP3, GAS7, CDH2, SMO, DKK4, KLF4, B4GALNT1, TUBG2, MYOD1, OSMR, S100A4, RASSF1, CARD14, MLH1, BNIP3, RAB32, GPNMB, CPAMD8, ESR1, EVL, RASSF5, ST3GAL6, TCERG1L, SLC5A8, PTGIS, SYT6, UNC5C, SLIT2, DLEC1, NTRK2, IGFBP7, CHLSN, PRKD1, SNCA, RASSF2, FLNC, ALX4, STARD8, NUP50, SST, EYA2, HACE1, HCAR2, NEURL1, ZNF569, SLC39A4, PROM1, GPR101, RTL8C, CDX1, DCC, SOX17
